Paper: PMC4104795
Gene lists read by software from the paper's tables and supplementary files (Rummagene). Names were converted to human gene symbols, whatever the organism studied; row order is not kept.

Column: mmc3.xlsx-Summary-Supplementary_Table_4_Computationally_predicted_list_of_Over-represented_Motifs_in_Upregulation_and_Downregulation
Caption: Supplementary File 3Detailed results of computational binding site analysis
Genes (11): ESR1, INSM1, MAX, NFKB1, PLAG1, REST, SP1, TFAP2A, TP53, USF1, ZNF354C

Column: mmc3.xlsx-Summary-Unnamed_2
Caption: Supplementary File 3Detailed results of computational binding site analysis
Genes (9): INSM1, NFIC, NFKB1, NR3C1, PLAG1, PPARG, RUNX1, SP1, ZEB1

Column: mmc3.xlsx-Summary-Unnamed_5
Caption: Supplementary File 3Detailed results of computational binding site analysis
Genes (16): ELK1, ELK4, ESR1, ESR2, HINFP, HOXA5, MAX, NFIC, NR2F1, PBX1, PLAG1, SRF, STAT1, TBXT, USF1, ZEB1

Column: mmc3.xlsx-Summary-Unnamed_6
Caption: Supplementary File 3Detailed results of computational binding site analysis
Genes (10): CTCF, GATA3, MTR, NFATC2, NFYA, NHLH1, SP1, SPI1, SPIB, STAT1

Column: mmc3.xlsx-Summary-Unnamed_7
Caption: Supplementary File 3Detailed results of computational binding site analysis
Genes (17): BRCA1, CREB1, EBF1, GATA2, HLF, INSM1, MAX, NFATC2, NFIL3, NFYA, PBX1, PLAG1, RUNX1, SP1, TEAD1, TFAP2A, USF1

Column: mmc3.xlsx-Summary-Unnamed_11
Caption: Supplementary File 3Detailed results of computational binding site analysis
Genes (8): FOXC1, IRF1, MEF2A, NFATC2, NR3C1, RUNX1, SRF, USF1
